Paper: PMC10577576
Source: Rummagene, which extracts columns of genes from supplementary tables. Genes are given as human symbols even where the study used another organism, and not in the table's order.

Column: ACEL-22-e13959.nxml--Gene_s
Caption: The forthy top‐ranking hits of this list are reported in Table **1**  Top 20 hypo‐ and hypermethylated StringentDMRs of progeroid versus non‐progeroid conditionsHOPXZNF490ESYT3LLGL1ANKRD53ISL1C3orf72MIR429C1orf94EHMT2HLA DOAMRPL36/NDUFS6NIPAL3RAD1/BRIX1GRIN1TTC22MYH6/MIR208ANDUFC2
Genes (9): GRIN1 NIPAL3 LLGL1 FOXL2NB TTC22 ESYT3 C1orf94 EHMT2 ISL1
